Paper: PMC11831233 (part 14 of 20)
Gene lists read by software from the paper's tables and supplementary files (Rummagene). Names were converted to human gene symbols, whatever the organism studied; row order is not kept.

Column: NIHMS2052781-supplement-6.xlsx-LNCaP_Intron_1575_QIV_genes-LNCaP_Intronic_QIV_genes
Genes (1566): PANK3, PTBP2, GOLPH3L, CENPU, SMURF2, TAF4B, CGNL1, SIRT2, PARD6G, PCGF3, PARP1, CASD1, THRB, SPINT2, MPZL1, SEC24A, NUFIP2, ABLIM1, ARFGEF3, MISO1, USP36, NDE1, CEP162, ZNF462, CCS, PRR5, CIP2A, ITGB1, MAPKAPK2, DOP1B, TMEM263, WASHC4, PLGRKT, CCDC159, ULK2, DUT, PUM1, GTF2H2C, GCC2, ECI2, MAGOH, ABR, ODF2, COX10, NUP37, LANCL1, FBXO34, ERGIC2, PDLIM7, NUDCD2, FBXO21, AK4, DNAL1, BPHL, WDR48, SGO1, CYTH2, SQSTM1, ASAP2, NPHP4, SLC8B1, ACACA, TMEM87B, ARL6, KIF23, TESK2, TRAF3IP2, TJAP1, CKS2, E2F6, C2CD2, KLHL12, TMED10, ENTPD5, MYO6, CNKSR3, C20orf96, EMC2, PARP8, MESD, PRKRA, MACROH2A2, TOB1, SH3BP4, ABL2, RABEP2, MBLAC2, DNAJC18, SMN1, GGNBP2, RBSN, IKZF4, PPP4R3B, RARG, PNKP, MRFAP1L1, PRKACB, SULT2B1, ICA1, ITGA6, N4BP2, HSBP1L1, TTC7B, COX7C, DENND6A, CTTNBP2NL, REEP3, NPIPA8, PMS2, NR1D2, HSD17B12, TBC1D2B, ITGA2, FAM114A1, CD46, TES, DENND1B, FZD6, METTL5, DEGS1, CFAP36, COBL, PPP1R9A, ASB7, MEAK7, PPIG, IFNGR2, SPOPL, GPBP1L1, PHKA1, WRNIP1, EHMT2, METTL14, PER3, RAD17, CDC42SE1, ADIPOR2, COL6A1, SNTA1, EDEM3, ANP32B, NCOA6, DDX43, ZNF827, BRD7, GNPNAT1, SRSF4, MED19, ZNF106, KRAS, SPCS2, CDK7, TAPT1, TMEM98, NIT1, BRAF, ATRN, ENPP5, LRIG2, ADCY3, ARID1B, TBC1D30, KCTD20, CDR2L, SLC27A1, CEP290, ZC3H7B, UCK2, NISCH, SPIDR, KLHDC3, GID4, ATP13A3, EPB41, GPN1, OTUD4, SKA2, GPHRA, HEXD, RNF8, CEP250, CABLES2, TM9SF2, MAPK9, TTC27, CAPZA2, BICRAL, NAA40, MACF1, ABHD2, NETO1, TCF3, KIF2C, CARD14, XBP1, MBNL2, DCPH1, CNIH1, NME7, CDK13, DCAF5, ZC4H2, IPO9, MTF2, SLFN5, NUP93, UNC93B1, BSPRY, PIK3R4, DPY19L4, IKBKB, SIM2, HMGCL, ZNF710, FCHSD2, DCAF7, HAX1, MGAT5, ATG2B, SIX4, MIOS, TRIM11, SCARB1, TTI1, UFSP2, NAAA, TIMP2, DARS1, HIBADH, FBXW4, CLASRP, CD99L2, CDC16, NUCKS1, FDPS, NKAP, FAM219A, NUMBL, SLC38A1, PIK3C3, KATNIP, COG7, DCAF12, TBL1XR1, TMEM69, PDXK, CCDC14, ARSB, SF3B6, SH3KBP1, RAB5B, DCUN1D4, TMPO, CPNE7, ZNF207, SF1, SRRM1, PPP2R2C, LONP1, CNOT8, LONRF1, SLC38A9, CORO1C, NIPA1, SETDB2, ZNF611, ZNF397, UBE2H, PRRG2, ZDHHC4, MAP2K6, LARP1, RNF135, MSL1, UBXN2B, STAMBP, LONP2, RPH3AL, TMTC4, SCAMP5, RNF38, PHLPP1, AASDH, ATG7, BDP1, UBE2D2, SAMTOR, KLHL7, ATL2, RNF34, MRTFB, GRIPAP1, EPCAM, LIN7A, MCFD2, PCGF5, SLC23A2, MOB1B, ATXN7, ARMC1, CAST, MNAT1, SLC2A1, TP53, PACC1, CBFB, PDPR, USP34, BOD1L1, CISD2, VIPR1, SMC5, ACIN1, LTA4H, GKAP1, VPS35L, GTF2I, NBPF15, RBM27, NUCB1, PPP1R21, NSMAF, FKTN, OSGIN2, PTPRE, AMD1, PAICS, CEP78, RAB11FIP1, LRIF1, SLC49A4, UFL1, CGREF1, PHACTR4, UTRN, NEDD1, WDFY3, UBTD2, OXSR1, PARD3B, SLC71A1, ZP3, RYBP, TNKS, GRB7, GNG12, RPRD1A, PKP4, TRAF3, RPS6KA1, FAM171A1, USP24, DENND4C, PSMA1, ILF2, PAXBP1, RBM48, PGPEP1, C5orf63, PPARD, TC2N, XPOT, SH3D19, DPY19L3, BICDL2, SPATA2L, SGO2, ARHGEF16, NGEF, RPAIN, ADK, SLC44A4, ZCCHC4, PKD2, MGST3, SETMAR, DOCK9, HEATR6, SULT1A1, COPB2, OSBPL1A, PLEKHA5, RASSF5, ZNF600, SPTLC1, WDR59, HK2, MTHFSD, ZRANB1, TPRA1, CDK10, BBS7, OSBP2, CCDC112, SIK2, BRWD1, UACA, AKAP13, PRKRIP1, TBX3, NFAT5, FAM168A, RSAD1, TOM1L1, GNA13, SF3B1, MTRR, FAM120B, COX20, CFLAR, DNAJC5, UMAD1, MCF2L, NSUN6, FERMT1, OCRL, TPCN1, DCTD, NDUFA7, COA1, ZNF670, CC2D2A, NPTXR, RGMB, CAND1, ASPM, NPAT, WASF3, LPGAT1, DMXL2, PPP3CA, PDZRN3, TAOK1, PDE8A, KMT2A, PIK3IP1, ZNF354C, CLCN2, ZDHHC6, GTF2IRD1, GGCT, PIGP, GNL1, FAM193B, SETD7, CSNK1D, MYH10, DNAH5, RFX3, UBE2R2, UGT2B17, ACVR1B, UQCRC2, DSTYK, PSAT1, SLC7A11, RNPS1, BCL9, TSPAN3, NTPCR, GSE1, SEL1L3, ZMYM5, SDCCAG8, KCTD3, TWSG1, IL4R, CPS1, SYPL1, AGK, TTYH3, TSC22D3, BDH1, POMGNT1, CBX1, SNAP47, PPP2R3A, SMARCC1, LRP11, TATDN3, ZNF148, MARF1, HACE1, DMTF1, GTF2F2, WDR26, PLOD1, ATF6, AP3M2, SPACA9, UBE2Q2, RORC, SLC10A7, YAP1, BICD1, ZNRF1, CTDSPL, NCKAP1, UPF2, ASAP1, HNRNPA1L2, GAS2L3, CTNNBIP1, RANBP9, C1orf35, ARID4B, EIF5B, RAB6A, INPP5B, ETFDH, TMEM65, MIA3, LATS1, RBM26, USP48, DLG1, RNF138, DYNC1LI2, SLC41A1, RNMT, RAD50, ESYT2, TADA1, MGLL, TMTC3, PPP1R2, ASXL1, NEURL1B, RAI1, SLC7A1, DPYSL5, KDM1B, SUGP2, TIAL1, ZNF821, BCAT2, TLCD3A, RABL2A, ZNF677, SELENON, SUDS3, SPIN1, TLE2, FITM2, CHDH, SLC16A7, ARFIP1, TP53BP2, ERCC3, ACAP2, CLMN, ZNF236, MYL6B, DRAM1, WAC, ZNF500, TTC39B, DDX42, RFC1, PPME1, DRAM2, FMR1, TNK2, BIRC6, MOK, TMEM63A, ENAH, PCCA, SLC16A9, NONO, IBTK, RSBN1, LDAH, BRD1, TSC22D4, SNRPE, ARK2N, RAB28, COQ3, RBBP5, ERGIC3, GFOD2, CRTC3, RNF145, DDX59, IFT88, TARBP1, RAB27B, NARS2, ATP1B1, SMAD4, PCLAF, SLC67A1, TRAK1, CBFA2T2, FBXO38, ZNF260, GDE1, HNRNPA1, ZMYND11, ALKBH2, TBX1, PRKD3, CARF, PEX7, S100PBP, HOOK3, OTULINL, CUL4B, EMB, HGD, TMEM245, BTNL9, PAPSS1, PARPBP, RNF144A, PHF12, PIGB, PPIH, ZNF532, PPP2R2A, CENATAC, TSC22D1, FBXO9, FBXL20, KNOP1, GOLGA8A, FBXO7, NASP, TAF5, RSBN1L, RNF111, NEK9, ABHD3, PLAGL2, CHEK2, RAD23B, FN3KRP, GTF3C4, ATG14, TMPRSS2, RNF214, CORO2A, ATF7IP, RPF2, TMEM51, RBL2, BBIP1, ST3GAL1, ZNF507, ASB13, RPL24, ARHGAP10, TMEM161B, RTN4RL2, SERPINI1, ZNF618, ZNF644, RAI14, RWDD2B, UBE2T, ZNF780B, PARP4, WNT7B, UHMK1, LRFN1, WDR75, RFX1, BAIAP2L1, TRMT11, LARS1, CEP70, POLK, TMEM254, PPP2R5B, CCDC150, WSB1, WDR45B, ADCK2, PLEKHA1, ANKRD13A, BIK, SCFD1, IDS, ZNF280D, CLCN3, WNT10B, MRPS31, AFMID, MPP7, BLTP1, VPS37A, B4GALT4, RFC5, ACYP1, PHF10, CILK1, B4GALT5, CBR3, SEPTIN6, ASF1A, STIM1, DFFA, IER3IP1, APPL2, KANSL1, HSF2, ALOX15, ZNF528, ZSCAN30, ZNF254, ZNF480, CTSZ, CEP85, THUMPD2, P2RX4, NCOA1, KDM5D, OTUD5, ZDHHC13, NOL4L, ARL3, PFDN1, CHD9, BCL9L, ERI3, ELOVL5, UGT2B11, SSR2, MYLIP, CUL5, SETDB1, NFRKB, TMEM143, GMPS, PRMT9, METTL13, MRPS27, PRDX4, STK38L, FBXL3, SLC44A1, USP30, FGFR1OP2, ATIC, RNF14, GINS4, INPP4A, WIPF2, BCL2L11, CDKN2A, TUSC3, AP3M1, ETFA, CDYL, ATAT1, ACADSB, POLR3C, CCDC7, TPD52, ADGRA3, PAIP1, PDCL, ARV1, PIK3CD, MAGI1, MTARC2, COLEC12, MARCHF6, TBK1, KLHDC10, KDM2B, ZNF85, PGRMC2, ADAM17, TAF15, ZNF189, TAF11, TMEM39B, RNF216, SF3B3, NCS1, SRC, CD9, HDAC7, CELF1, PLPP1, BARD1, YWHAE, AFF4, PATZ1, WDR6, SLC25A45, CARS1, SCMH1, ELF3, DCP1A, CENPQ, ATXN2L, ALG8, MIPOL1, PTPN13, TRIM5, TAF5L, ZNF217, STAP2, RALGDS, CCDC88C, ARG2, LMNB1, TSPAN14, STX7, GATAD2B, UBE4B, RBM5, AADAT, USF3, NADK2, FLYWCH2, UBR3, PTK2, ADGRG6, TOGARAM1, SUCLG2, GOLM2, SRR, SCOC, TSEN2, ETNK1, ZFP30, NAPG, SSBP2, TTLL1, SLC44A3, ZBTB21, UBA2, RAP1GAP2, G2E3, CEP97, PRUNE1, IARS2, SREK1, HEATR1, MAP3K2, ZNF331, FOLH1, FBXO28, TPR, LAMTOR4, NELFE, AKT1, ZNF785, GINM1, USP6NL, ZNF610, GYG2, ACO1, TTLL5, GMNN, LEO1, LIMA1, C9orf72, ZNF782, PIK3C2A, NME5, SRCIN1, MANEA, CERS4, BLTP3B, ZNF658, COL6A2, DNPEP, CAPN2, COPA, RBM6, AK3, DIP2C, IST1, CEBPG, SHTN1, TENT4A, ARGLU1, VPS72, SLC27A2, NUDT9, FAM241A, SCCPDH, XRN1, DCAF8, ZNF430, PPP1CB, SLC25A36, NLGN4Y, MTR, TMEM135, TGFBR1, OTULIN, ZNF141, RANBP10, CHMP4C, ATP11A, ZNF302, XPO7, TMC4, NUMB, PPIL4, RAB30, NSD3, WDR35, MON2, COG3, HBS1L, ZNF346, SETD5, UGT2B15, SLC12A7, FAXC, GALNT11, LMAN1, CSNK2A1, RAPGEF1, TRIT1, KIAA0930, GPSM1, TM9SF4, SREBF1, PIP4K2B, DCTN2, SFT2D2, SGMS2, RASA3, LASP1, PPIP5K1, FOXN2, MEF2D, PRKAR2B, MND1, CMTR1, TANC1, H3-3A, RPS5, FANCD2, COP1, CSNK1E, PRPS2, CASC3, FAM53C, UXT, RASSF3, AQR, SMC4, STK33, YIPF4, DMTN, IDH2, STRBP, YEATS2, TMEFF2, ERC1, STEAP1, IQGAP1, TMEM161A, RAD51, SFXN1, TMEM154, MICU1, CAMK2G, DIP2A, KDSR, KDM6A, UGP2, DENND5A, UBE2E1, RCOR1, ADI1, ZFYVE16, ELAVL1, LCLAT1, ZMYM2, NAE1, SYBU, SUMO2, LRRFIP1, SLC6A9, DENND10, POLR3F, FAM117A, E4F1, RALGPS2, LSM14A, CPSF6, KIFBP, PDCD10, ZNF738, BTG3, CEP44, CMTM4, CBX7, DDX19B, KIAA1217, GALNT7, RNF114, TSPAN15, YARS1, MMD, COG1, NT5DC1, CENPK, PRKAR1B, IRF2, IFT140, BTBD3, RBBP7, POGK, ZBTB25, CCDC66, LRCH3, TERF1, ANKLE2, KCND3, DENND11, ACSS2, UPRT, RBM39, RAB11FIP4, SMARCA2, STK24, TMEM230, ZNF266, WDR11, PLEKHB1, ABCC10, SERBP1, KIF3A, ALDH3A2, RAD21, CLHC1, ELP1, INTS2, SREBF2, N4BP1, PRKD1, KIAA1549, ACOT11, NUP133, PIP5K1A, TNFRSF10C, UBE2D3, CPSF2, ADCY6, PHC3, DIO1, ADAM10, SEMA4A, GPR63, TAMM41, SPIRE1, SINHCAF, AKR1A1, PSKH1, NUSAP1, CAMTA1, PRKAA2, GMCL1, NTAQ1, PLAAT3, NBPF11, SIRAL1, RSRC1, TRIM16, ARHGAP6, FBXO46, TRNT1, WWC1, INTU, TRIM44, ABHD8, MCUR1, HDAC6, YIPF6, MCMBP, AHCTF1, MFF, SNX9, UBAC2, PIGF, NFKB1, MED23, RAB3D, MAPK8, ESD, GLTP, BBX, DDT, SWAP70, TMEM231, LGMN, RAB40C, DAB2IP, CTDSP2, MBD1, VPS29, RAB3GAP2, TSPAN9, HIP1, UBXN1, RMDN1, KLHL2, RAB8B, RILPL2, PIK3R1, SNX27, DNMT3A, TMED8, ZNF32, CMIP, RIPK2, ICE2, FBXO3, GARRE1, POFUT3, USP31, ANXA5, BRI3BP, LRP5, PRUNE2, ATAD2B, NSD1, FBXL19, FASN, DUSP18, LUC7L, CEP126, SIRT5, SIKE1, SLC35E2B, RPP40, DYRK1A, ALG9, TCEA1, NBPF12, WNK2, ZNF292, ZC2HC1A, ZFC3H1, SHISA5, UBXN4, TDRP, ZNF701, SEMA4B, PPP6C, CELSR1, MTUS1, SLC9D1, MSI2, MTMR3, UAP1, FAM120C, NCAM2, NRF1, CDS2, ALDH6A1, FLVCR1, FZR1, WDR76, TRIM2, ZFY, DNAJB14, XPO5, PTPRF, ZRANB2, ESRP1, SARM1, ZCCHC17, YY1AP1, PPWD1, VPS41, SORT1, MGA, LARGE2, CEP83, XYLT2, SLC6A11, ZNF320, CBX5, PSMD5, PXK, TSPAN33, NIPSNAP2, COMMD7, PSMD4, PAIP2, FBXL4, ADAM15, PSME3, TRMT61B, CDK8, SCARB2, ACTMAP, SMPDL3B, SLC25A12, ZDHHC18, PUM2, MIS18BP1, MCM3, CCDC120, FARS2, ATF1, ZNF146, NAALADL2, MFHAS1, ARHGAP12, SLAIN1, LRRC49, BTG1, NAA35, SYNRG, RHOQ, GRTP1, WRN, ENSA, CYP20A1, TVP23B, CNST, RAVER2, MARK3, EML4, CD47, TEAD3, APIP, BRCA1, CTNNA1, RNF130, MINDY3, E2F5, GOLGA5, GCNT2, PGGT1B, GABPA, FN1, EPC1, QSER1, TBC1D16, RPL23A, SPATS2, ZNF680, EXD3, CHD6, RTN4RL1, VPS37C, PRPSAP1, RNF213, RERE, LETMD1, ETV1, ZBTB38, BCAP29, THRA, CHST12, SMC3, PAN3, QTRT1, TRERF1, C4orf33, MARCHF5, IFT172, PIAS3, DOCK1, MAL2, TAF2, PRRC2B, KMT2C, PGAP2, PRKX, RB1CC1, LIMD1, DHRSX, CMBL, ODF2L, DHX40, MBP, AKAP5, FAM222B, WNK3, CENPO, SDHA, RTN3, NHSL3, RIN2, BKGD, ZCCHC8, MLH3, PTPN11, GGA1, DESI2, NSMCE2, KLHL22, PTGR3, ROCK1, NFXL1, HYKK, RPS11, ABRAXAS1, TARS3, IFT46, EPHX2, ZNF76, NEK7, ERGIC1, SLC25A24, BCL7C, RPUSD2, SAMD8, ZNF839, KATNA1, TAF7, AHCYL1, SRD5A1, SHROOM3, GALNT18, GTF2H3, COG2, TTF1, RABL2B, NR2C1, ZNF793, SORBS2, TNFRSF19, SFXN4, PPP1R14C, ZNF667, STX6, LSM12, ARHGEF11, VPS37B, MACO1, PATL1, CLGN, PROSER2, SRPK2, GDAP2, ZMIZ1, ATP11C, NBPF20, NECTIN2, HPN, CERS5, ENOSF1, TOX4, LRIG1, PDE6D, LMBR1L, L3MBTL3, NUDT4, PPIL3, PCMTD1, RPIA, SERP1, LRBA, EGF, SENP6, RCBTB1, PIK3CB, TENT2, TPM4, MGME1, BORCS5, CCZ1B, EPHA1, RIMKLA, MORF4L1, FBXL12, EZH1, SORL1, TMEM45B, CAMSAP3, MVB12A, CSTPP1, NHLRC2, GMEB2, OGFRL1, VTA1, GRB10, SIRT3, ADIPOR1, ANXA7, HNRNPH1, CALU, NDUFS1, THEM4, SESN3, POT1, APPL1, FTO, GBA1, PRIM1, CEP68, SMAD5, RABGAP1, DTNB, PTGFRN, EIF4B, MAVS, ACSL1, RAPGEF2, KRIT1, GTF2H2, GNPAT, PRCP, CLN8, KDM3B, YES1, KLF3, BPTF, IMMT, FAM162A, RILPL1, TBC1D15, FLOT2, PRR12, RUFY2, OCIAD2, NT5M, FOXJ3, SNRPA1, DBT, NUP107, BTRC, CCAR1, INTS14, NDUFA5, KLK3, DTWD1, GGH, CREB3L2, CTDSPL2, HDAC1, FRA10AC1, TSPYL2, MRPL3, CMPK1, SLC16A1, PREPL, MYRIP, RPS6KA5, CDC42SE2, WSB2, RAB12, AUTS2, PTPRS, ATP5F1A, EMP2, EIF3L, TBC1D9B, PLS3, CSDE1, SSH3, CD58, ZSCAN18, DOC2A, BPNT1, GOLGA4, PIERCE1, ARMC10, TCTN3, SAAL1, SLC7A2, DDAH2, CNOT11, CDADC1, PDS5B, MAPK14, SETX, COQ5, OCLN, PAN2, DHX36, EMC7, NCAPG2, BTN2A2, FUT8, SEC24D, EPN2, SCYL3, STX12, DLG3, ANO6, EFNB2, PLEKHA8, RDH11, PCID2, EEF1A1, UHRF2, SZT2, PRMT3, PCSK6, IFT56, CNOT1, MORF4L2, ZBTB40, AKAP11, ECHDC2, HIVEP1, HPCAL1, ZNF808, MAPK6, JARID2, POLE2, TSEN15, UBQLN1, TBP, SLC30A4, TNKS2, ADNP, USP13, SNX10, MIER2, RNF2, MAP4K5, PRC1, UBAP2, TRPC4AP, LRRC27, POMT1, AIDA, RNF170, FADS2, ZNF444, PBX1, SH2B3, STXBP1, SCAI, SUMO1, KHDRBS1, TFAP4, EIF2AK4, PDP2, SLC16A2, PRNP, CCNK, ADSS2, HIVEP2, ASCC1, ACTL6A, LRRC1, MRPS21, MFSD6, HID1, PRP4K, TUT4, TSG101, DGKE, FAM234A, QKI, RCOR3, SUCO, CTCF, CYB561, LRRC58, TJP2, FRG1, TET2, ZCCHC24, C1RL, AKAP9, NBPF9

Column: NIHMS2052781-supplement-6.xlsx-LNCaP95_Intron_1807_QI_genes-LNCaP95_Intronic_QI_genes
Genes (1800): IER3IP1, MITD1, VCP, ENDOD1, PDHX, INSIG2, IGHMBP2, SLC39A14, ANKH, DDX19B, BICRA, GM2A, TMEM263, ABITRAM, TECR, ANP32E, TPD52, ZFYVE28, MAPT, ATPAF2, ZCCHC2, CREB1, EGFR, KCNAB2, ITSN2, CCNL1, UROS, YJU2B, NR1D2, GOLGA8A, GCNT1, SH3GLB2, POLK, SLC41A3, KDF1, PIEZO1, ZNF528, MARK4, ACOT8, PALS1, MPC2, PFKP, PTRH2, AAMDC, ZNF83, TMBIM4, PIKFYVE, PFKFB4, RPS24, AGO4, GRB2, THOC3, ZNG1B, RPL5, AKAP8L, NR2C2, FGGY, USP25, ZNF532, NECAP1, UBE2E3, TTC17, HSBP1L1, FBXL19, MGA, CEP63, GRHL2, PDCL, SND1, NUMA1, ZBTB40, PLBD2, CWC25, MORC3, MRPL24, ARFGEF3, NADSYN1, LMTK3, WEE1, SKIC3, GLIS2, SLC30A9, CAMSAP3, CABIN1, CYTH3, ZNF441, PRKCI, CWF19L1, PAWR, SGO1, MYCL, CRKL, MED23, JARID2, FAM174A, ERCC1, MVB12A, GNPTAB, BLVRA, FAM149B1, HDGFL2, PDIA4, SRFBP1, TMEM39B, CCSER2, CIRBP, ZBTB10, IL6R, STX8, RBBP5, UTP23, ELL, DPY19L3, EPB41L5, WRN, TMEM135, PAAF1, ACO1, PTPN6, TMC4, RTF2, MRPS14, USP36, MRNIP, NELFB, RARS1, SIRT3, SP100, LPP, RBIS, TRIM66, RAB25, TMEM144, SCYL1, POLG, ARHGEF26, PDZD8, DHCR7, TCF12, ST3GAL4, RGS10, FHIP2A, FOSL2, ZNF394, CHCHD10, FTH1, CSTF1, LONP2, LIMS1, CPEB2, PTDSS2, LZTFL1, LMAN1, SRA1, CLIC4, KLHL28, OARD1, SEC24A, GPI, PKD1, SRD5A3, RFC5, ZNF546, LPAR3, STAG2, ERLEC1, SECISBP2L, VAPB, LRRC75A, HK2, WDR45B, AKAP10, CORO1C, VEGFB, ABCB9, TBC1D32, MAGED1, MPDU1, NOTCH3, CMIP, SETD4, STC2, ACOX3, SH2D3A, VPS37A, MICAL3, ERICH1, HOMER2, CRBN, MTA3, RACGAP1, VPS39, PNKP, GYS1, TMEM11, SLC27A1, DENND11, LCMT1, FBXL3, PPP3CC, FA2H, MAVS, ANAPC10, HOOK2, CANT1, RNMT, IQGAP3, NDUFA7, SCAPER, LTBR, TAX1BP1, TCP11L1, GOLGA4, DMXL2, RTF1, TVP23B, KLK3, NAT10, ZBTB25, FKRP, RPL14, TERF2IP, CDC42BPB, BRD10, STK35, NFKBIZ, ANP32B, BBS4, EBPL, TRIQK, GANC, TKT, NFE2L1, RAB14, FKBP8, ELK4, USP32, CRELD1, FIS1, PPFIBP2, PLA2G12A, ATF2, SNX25, TMEM68, USP48, EPN1, DMAC1, TRAPPC2, MAP3K13, YLPM1, HSF4, LETMD1, P4HA1, VDAC1, CCDC91, SLC35E3, RNF6, MARCHF2, CNNM2, ZNF292, BRD8, FKBP14, SPAG16, BAZ2A, DIAPH3, PSMA1, NRBF2, MRPL33, XRRA1, ZNF165, D2HGDH, RPP38, SLC25A25, CHD3, KCNK1, PCYT1A, PAFAH1B2, AARS1, ATG14, TMEM161A, THOC7, METTL22, ANGEL1, PHF21A, PACS1, SMUG1, CIZ1, COQ9, DOT1L, KIF5B, RAB20, NRAS, HINFP, COPS6, MAP3K21, SELENOS, ARHGAP5, TIAL1, RAB3D, CCPG1, FRY, GTPBP2, ALS2, RIOK3, TOM1, FBXO44, PFKFB3, GTF2F2, CMTR1, LRRC37A, PLEKHO1, PCK2, RAD50, MGMT, NCOR2, MPZL3, SPC24, SCAF8, CCNY, NCOA7, TBC1D1, CENPH, TGIF1, SIAH1, TMEM41A, ARMC1, RIC1, CEP97, EPB41L2, CHID1, EIF4E3, SLC36A1, ZNF692, CLK2, ZNF823, SLC27A5, NSDHL, NPAT, PFKL, ZNF558, CLNS1A, DIPK2A, ZNF880, LDAH, MBOAT2, LMBR1L, ZMYM3, RAB40C, KRABD4, CYP2R1, ALDH2, ASAP2, PLCXD1, RCL1, CCDC57, NDUFS6, BCL2L2, INTS11, ETHE1, ZNF706, FXR2, TECPR1, CCNF, HDGFL3, SLC22A23, BCL9L, PEX11G, UQCC5, PRKRIP1, TRAF2, CENPC, MGAT4A, TC2N, ANKDD1A, PGM3, CAMK2D, TSC22D2, IAH1, ZNF717, NT5DC3, ATP5PB, PRKCA, TXNRD1, BNIP3, MIDEAS, KLHL24, COMMD10, KYAT3, NUP88, CBFA2T2, SERPINB6, MYLIP, KPNA5, SLC9A5, MAST1, ENO1, PUM1, PPP2R1B, TBCA, RNF111, DIPK1A, BLCAP, ZNF678, ZNF322, KRT8, FLYWCH2, EZR, SLC35A3, CTNNB1, RPGRIP1L, ITFG1, CDCA3, COPS2, STAMBP, TET2, VPS51, TPRN, ACTMAP, ARHGAP11A, MAP2K7, SFI1, BUB1, SNX24, ZNF808, YTHDC1, GUSB, EIF4ENIF1, BTN2A1, UBE3B, RBM18, TNFRSF10D, EIF4H, HSF2, RTTN, COMMD1, DIP2C, SMN1, PADI2, UBR4, ERAP1, USP37, POC1A, ZRSR2, RIT1, ATXN10, MZT2A, STX3, MFHAS1, CCP110, GRK6, MLXIPL, REXO1, CREB5, FOXO3, DDX59, NCAPG2, LRP12, ARL6, RAB28, FAM220A, ZRANB1, KDM7A, LCLAT1, CEP164, CCNB1IP1, ZNF766, CTBS, PLPP5, MARVELD3, LCOR, TK2, PAIP2, ANKS3, ZNF610, MIMS1, CDKAL1, RYK, REV1, UQCR11, NUP58, EPHX1, TLE2, KCNMA1, RNF215, ORAI2, KCNH2, ARHGAP44, DIS3L2, CDYL2, GPD1L, ARSA, OSBPL1A, ARL5A, PCCB, UNK, MPV17, OTUB1, ME1, BICDL2, TMEM223, TMEM187, LGR4, TMSB15B, GABBR1, PICALM, COPB2, UBE2H, ENTPD4, SMAP2, MAPK6, DDIT3, GNPDA1, RPA3, MSANTD4, MUS81, GLUD1, CENPF, ADA, KIF23, RHBDL2, DNAJC1, ARID3A, MOV10, ANXA7, POMT1, ZMAT5, CXADR, TP73, BET1L, OSCP1, ACSF2, EXD3, SNX5, KCTD7, KLHDC2, ENOSF1, CEP70, GALK2, BRWD1, BICD1, RUFY2, SLC25A26, NDUFS5, LARP1B, DBT, PUM2, P4HA2, CWC22, ACSL4, GID4, TMEM161B, FAM193B, KATNB1, SLC3A2, COPB1, NCKIPSD, CPOX, DENND5A, AUH, TRIO, ZG16B, ECE1, SERGEF, CEP290, STX12, GTF2A1, RBPMS, NUCKS1, PLA2G6, SEC24D, KNTC1, GPT2, CCNB2, NDUFB9, PUS10, ACYP1, RPF2, TRPM7, HERPUD2, CA5B, LSM12, MAPK8IP3, KIAA1958, COA1, BTG3, TFB1M, TPP1, PPIL4, RRM1, PWWP2A, HYKK, IMMT, BCAT2, SEMA4D, NETO1, TMEM175, TBC1D9B, NLGN1, TDRKH, AHCY, RPS13, PFDN1, CC2D2A, RC3H1, DHX8, ATG16L2, AKAP11, MXI1, POLL, TENM1, LONP1, NDUFA1, POLM, GLRX, NUBPL, SLC39A1, PMM2, ZNF431, TTLL12, MRPL37, FLNB, FNDC3B, SHLD1, SACK1D, PLCG1, DNAJC8, SIDT2, PLPP1, SAMTOR, CDC25B, KIF18A, PEX10, CREBRF, DENND1A, EIF2A, COX20, RLF, WHRN, ERI3, ZC3H4, WDR41, EML2, MCTP2, EXOSC7, SNX6, FBXL20, BCAS3, RAB11FIP4, MIGA1, RAB3B, OAZ2, HEXA, FAM221A, CEBPZOS, KTN1, GPR75-ASB3, TMEM51, FOXK1, ALKBH3, FGD6, HDHD2, PPP2R2A, ZNF496, UPF1, ZP3, ACTN1, VAMP3, ZFAND1, HMG20A, TRAPPC11, ATL3, SASS6, SPATC1L, ARFGAP3, CCNI, EZH1, FTO, UBE2E1, CREB3L2, SEC13, HACD2, ZFYVE1, POLR3GL, EDC3, SFXN1, CD163L1, NREP, GALNT11, STMP1, CCDC22, MIS18A, ATP2C1, ABCB7, RBM24, ACTG1, ZNF426, MECR, TMBIM6, RPS5, AEBP2, GPATCH2, BCKDHB, TMEM45B, PARP16, TNIP1, BAZ2B, AFF3, APIP, EEPD1, PNPLA8, BCR, GIT2, TAMM41, TM2D3, LHPP, ABHD12, DERA, POLR1D, MAP1LC3B, CDC40, PTPRM, ZMYND12, PHF3, LMLN, DDX17, RPH3AL, METTL6, SLC9A7, BLTP3B, SERTAD2, SMS, COG6, SLC16A10, NEIL3, ACVR2B, KCTD15, TRIB3, USP12, ERRFI1, ADPRS, N4BP2L2, PTK2, GK5, ERP44, RAB31, CBLC, MRPL19, APOOL, DYNC1I2, FBXW9, KLHDC4, ZNF609, SMURF1, LRRC56, HDAC6, RNF214, CNOT2, BLZF1, ATP5PD, VPS11, ZNF286A, MED15, SPCS2, ZBTB3, SNAPC3, ZNF217, MYO1C, SEMA4B, ZNRF2, SCNN1B, TSG101, TTC21A, MLLT10, SELENON, ECHDC2, TNPO3, RAD54B, RYBP, SEPTIN1, SRP72, KLF13, PLOD1, BRI3, LRCH4, GDPD5, RRAS2, TPGS2, PRC1, SPNS1, CENPK, CEP85, BBS2, SGSM2, CORO2A, UQCC6, SECISBP2, SLX4, ACLY, ZNF93, BAG4, RCOR1, MED4, KIAA2013, TNFAIP8, CDC23, CDCA7L, WDR44, MAP3K1, RUSC2, TPRG1L, RBMX2, RNF43, EXOC4, PPCS, ERN1, GTF2E2, GTF3C6, RCCD1, MROH1, WDFY1, LMAN2, RPS9, ZDHHC24, UBXN1, KDM2B, EPB41L4B, RBM5, ATXN3, ARHGAP35, RDX, ACACA, NR4A1, CEP152, AHDC1, SLC71A1, ST6GALNAC6, PPP1R2, STARD10, AGTRAP, H6PD, RSRC2, KPNA6, ARNT, RAD51AP1, TBC1D10A, ZNF865, TRIM16, PMEPA1, NGEF, PHAF1, PDK1, DDT, RPRD1B, STK39, ZNF670, DDC, HIBCH, GTPBP1, TTC14, SHROOM2, EEIG1, AGFG2, PSAP, ZNF586, ERMP1, STYXL1, ADAM10, ZNF471, ERI1, TMPRSS2, NPEPPS, STYX, SYNE2, RUVBL2, HACE1, TENT2, GPCPD1, PPP3CB, PIK3CD, SNRPE, THAP6, PALB2, GOLGA2, GGA1, RHOBTB3, RDH11, MLF2, LRRC37A2, DGKD, TTC33, RSRC1, NPC1, HDHD5, LIN52, TTLL4, ABHD17B, TNPO2, GTF3C3, MAPKAPK5, SLC39A4, GCDH, SPICE1, MAPK14, C1orf50, ESCO1, TNKS, MED6, TBKBP1, TBC1D31, DCPS, POLQ, RUMY3, SMAP1, TTC23, TSLIG3C, JRKL, ATP6V1H, DPCD, ATMIN, CMTM8, YPEL1, LIN54, ATL2, ATP5PF, ATP5F1D, THAP8, ZC3H18, TTC39A, SHPK, MZT2B, SRSF4, DNM2, SEC22A, UQCC2, IGF1R, H2BC5, TMEM167B, HNRNPC, SIVA1, NMD3, HES1, MBD1, C9orf152, RAD18, SSH3, DPY30, RAD21, SUCLA2, C1orf21, TTBK2, NQO1, LDHA, STYK1, ACAP2, RNF216, ASPH, FOXJ2, NEURL1B, METTL23, ZSCAN2, CREBZF, TTK, ELOVL5, GTSE1, CHFR, PPP1R3B, SLC25A40, STAM, DYRK1B, PECR, ZNF567, YARS2, PFDN5, CUL5, AZIN1, GALNT3, MAP3K4, CNIH4, REL, HSD11B2, PAQR5, H2BC15, RERE, DTNB, HSD17B7, SEC61A2, ZFYVE26, ERO1A, ARHGEF5, BDP1, PRKCH, STARD3, IFT140, UFSP2, DPYSL2, BCAR3, NSMCE4A, KIF15, TRPC4AP, TMEM65, CASKIN1, PPFIA4, CPSF1, PIN4, NCBP3, CASZ1, TMCO4, MPP3, ZNF350, ATG13, PRPF18, CHCHD6, CHMP2A, TAF5L, ADIPOR2, PLEKHH1, DEGS1, RSBN1L, CCDC43, BRD9, DDHD2, AP5Z1, SMCO4, POU2F1, IMPA1, CSNK1E, TTC19, BBIP1, ANO6, TYSND1, ADGRL2, EEF2K, TAF9, AMPD2, METTL16, SPRED2, ATP6V1D, PIR, HJURP, IFT43, GLB1, C21orf58, PCBD1, CLHC1, JMJD1C, SLC60A1, ZNF274, RND3, PYGL, AK2, STK10, SMG7, DLGAP4, CDK18, KDM5A, RAB7A, PREX1, MKRN1, SPRING1, RNF122, FOLH1, MAN2C1, VPS13B, CHSY1, PIAS3, ALG9, ASPHD1, PDE4D, PPP1R15B, CAMTA1, DMAP1, DLG5, KLHDC3, GBP2, SGF29, FPGS, TMEM143, TMEM94, CCDC150, AK3, CBR4, MRPL13, LRRC23, VPS45, ATP5MC2, PDK3, SCFD1, AP3M2, PPOX, ODF2, HDAC8, PTPRA, UPF3B, USP46, IK, ADH5, ADCY7, POR, SPTBN4, SLC25A16, NKIRAS1, GNB5, IPPK, CC2D1B, C12orf76, MCCC2, ZBTB16, TIMM29, FNBP4, PCSK4, PRKAA1, CTDSPL2, FERMT2, DPH6, PLEKHA1, TIMM10B, UXT, CLIP1, CKMT1B, ESD, KCNC2, CCDC34, KLHL27, HINT3, INSR, LZIC, STAP2, GRAMD2B, DNASE1, SPSB1, ZNF3, KMT5B, PGK1, TBC1D8B, TOM1L1, ZNF160, VLDLR, METTL25B, TSC22D1, KIFBP, SMNDC1, C2orf69, CARHSP1, EGF, BNIP3L, MED27, DNAJC19, FAM174B, OXSR1, NCK1, KLC1, SWT1, CTNNBL1, NR3C1, POT1, ZNHIT1, ZNF75D, GPRC5C, TRIM4, RPL26L1, RHBDD1, FBXO22, ENSA, RPL12, AHNAK, CTBP2, PRKAB1, TRAPPC6B, TRNAU1AP, DDX50, TBPL1, MMS19, ATP5F1A, ANKRD16, MPHOSPH6, EPG5, GPR160, TTI2, COX6C, CRADD, MXRA7, HSP90B1, EGLN1, HSF1, INTS4, CLK3, CEP295, SIAH2, PLS3, FOXJ3, COX11, GTF2F1, PPM1B, PDIK1L, CERS4, TENT4A, ACTR6, TXNDC9, CDK7, GALT, MBTPS2, RBM33, CRK, PAIP2B, BTAF1, THOC2, CRY2, MTERF2, STRN, RFX1, VASH2, FAM216A, ACBD6, RNH1, HPRT1, KIF3A, IWS1, HERC1, FHIP1B, HEATR6, MORC4, MATCAP1, GSN, HIC2, TASP1, LMNB1, ATAD1, CHST12, CEP128, BCAP31, KDM4C, EPS15L1, BEND4, PPARA, FBXO42, GNAI1, CCDC167, ZSWIM8, CPEB4, FKTN, TOP3A, MYDGF, ZNF613, CCDC88C, RPL27, EEA1, TTC39C, OBSCN, SETD3, GPN1, SCD, RAB9A, PEX11A, ABCA5, SDHA, CPEB3, ZDHHC9, LCORL, NSMCE1, NACA, PDPR, BTBD2, HERC3, ATF1, ASB8, COL6A2, PTPA, NUF2, ATE1, HDAC5, KCTD10, XRCC1, SCOC, CD99, PDIA5, BICD2, HOMER1, TMOD3, MNT, ADAM7, TCEAL8, ZNF512, NSD2, SKAP2, ITPR3, TRAP1, CEP192, ATP5MG, SNRNP35, IMMP2L, ZNF263, MYADM, SUCLG2, TRIT1, RUSF1, UBOX5, SLU7, CHLSN, ZDHHC8, ZNF627, SINHCAF, AURKB, NFE2L3, KDM4A, UACA, APPL2, DHTKD1, CDK12, BLTP1, DEPTOR, GTF2E1, AFG2B, SLC35G1, DCAF16, ISG20, RHOT1, ALG13, WBP1L, DELE1, RBM4, UBE4B, KMT2E, NIPSNAP1, TAF4B, DMTN, TRMT11, TMEM231, ARIH1, MLLT3, DALRD3, RPL31, LIMCH1, MAP3K8, TCAF2, VBP1, ACTR10, LEMD2, CEP83, PMPCB, HUS1, MCPH1, AP2A2, PHYKPL, ARHGAP28, KLK2, SIL1, ANKRD13D, SULT2B1, SLC12A8, CUL4B, ARK2C, SLC2A1, GEMIN8, PPP2R5B, GGA3, KIF20B, GLIPR2, TM9SF4, CYSTM1, GKAP1, ANKRD42, SZT2, INCENP, FARP2, ARSG, HS1BP3, LRP1, DYRK1A, TFDP2, HECTD4, CHIC2, ARFGEF1, FBXO16, NKAP, NDUFS4, DHRS3, CRLF3, MED21, GNAI3, RPTOR, PEX7, RPL30, PRDM10, TXNRD3, UBR3, CLDN12, DTD1, NFE2L2, KIAA1143, ABHD2, FCF1, PTPN23, ECI1, USP13, LDLR, VMP1, MZT1, PTS, MAB21L3, RPS29, SUMO1, AP2B1, ABTB2, IMPACT, ABL1, WHR1, PUM3, RAD23B, RABGAP1, PACC1, MORC2, AREL1, DCTN6, CBX7, FNBP1L, CMTM4, YEATS2, CSGALNACT2, CIT, UHRF2, LRIG1, BACH1, ZNF420, MLF1, GRAMD1A, COQ6, RSRP1, SSBP2, RPS6KA2, EXOC2, WDR31, HEXB, TTC21B, CCNG2, ARFIP1, WASL, EPN2, CFDP1, LYPLAL1, SMYD3, IPO9, FBXL12, NFYB, SNAPC1, CFAP20DC, SENP5, WHAMM, WDR47, SLC67A1, MGRN1, USP38, MED12, DENND4C, RBCK1, PMS2, FAF1, RPL22, ZBTB43, GLT8D1, LPIN2, YIF1B, SDHD, PDXK, AKAP8, ATP2C2, COL6A1, SOD2, FAM13A, ACADS, IFT74, TICAM1, CAP2, KATNBL1, WDR13, CIAO3, FAAP20, ZFHX2, ZNF14, DAZAP2, AKR7A2, PPP2R5E, TMEM242, KLHL36, OGFOD3, SRPK2, POLG2, MXD3, LANCL1, PACSIN2, GSTK1, SUDS3, RPL37A, ARHGEF37, ZNF787, STRN3, DAPK3, MAP4K2, GGNBP2, SNRPD3, TDRP, NDUFA10, GANAB, MRE11, DIP2B, DHRS12, IDH2, DUSP16, DNAJC24, ZNF775, MAML1, NIPSNAP3A, MED25, TBC1D22A, TTC7B, HECA, MTFR1, VPS33B, CMC2, EGLN3, NAALADL2, LRTOMT, STAU1, TCEANC, COQ5, P4HTM, ECD, FBXO38, PGM1, LNPK, SLC7A6OS, VCF1, SMARCC2, DEPDC1B, RPL27A, MEAK7, BCL7C, DVL2, CCDC174, TOMM20, BTBD10, SLC29A4, EXOSC10, SCAMP4, BLTP3A, KANSL3, MAST2, RPSA, RHPN2, POC1B, DAAM1, CTSZ, AIG1, INTS1, PSME1, ZNF763, CTNNA1, NDUFAF5, PGGT1B, SGTB, INTS13, ERBB2, STEAP2, NDEL1, SBNO2, UBE2T, TRIM62, SERF2, COX10, PRDM15, DARS1, LTBP4, GON4L, INPP4B, NIT2, ARFGAP2, WIPI2, RORC, CDR2, HDAC11, WASF2, ZNF248, PMVK, PRPSAP1, RPS3, SPTLC1, PC, NLGN4X, RORA, CCDC6, ZNF773, CLDN4, BCL6, PBXIP1, PLEKHA8, MDM4, GCLC, CENPA, COX7A2L, SIPA1L2, RNF149, MACROD1, KREMEN1, USP4, DOP1A, NBAS, PAQR3, FBXW11, CTNNAL1, AAAS, CKAP5, PARK7, CHUK, TPCN1, MXD1, CLASP1, TBC1D7, FBXO46, ZMYND8, PTGR1, SBF2, TACC2, ZNF451, RPP40, NAMPT, CENPN, VPS35L, SF3A2, SERP1, SNX14, RPL4, ABCC4, PHPT1, DENND4B, VIPAS39, INTS14, DSN1, CYTH1, ITCH, DNMBP, NIPSNAP2, NDUFS8, GPATCH11, BET1, MAN1C1, SRD5A1, OSBP2, FAM117B, ZNF44, PARL, NFATC1, ELF2, MSL1, CPQ, PCTP, RUMY1, RPSA2, GDF15, UVRAG, ALOX15, CCDC85C, LRRC37B, MRTFA, PRR11, ALDH3A2, PRPF40B, PHKA2, ITFG2, CXorf38, ZGRF1, NPHP3, RPL24, AGBL5, DYNC1H1, TBCE, RASEF, DGLUCY, PAPSS1, ZNF813, TCF25, ZKSCAN8, EIF2B2, LRRFIP1, BICRAL, MFGE8, HMMR, ACSS2, ERI2, PPP1R12A, CSNK2A1, GCAT, MAN1B1, IMMP1L, OSBPL9, THSD4, SMTN, TNS1, SCNN1A, PPP1R16A, KATNA1, C12orf75, SPAG7, ZNF277, CWC27, VPS29, HMGCL, ZER1, EMSY, TADA1, MKRN2, NSUN4, PRKAG1, TAF1, KDM6A, SNX8, ATF3, CDC73, SMC2, ARMC8, ZNF212, CCDC110, XPA, PPP2R3C, CAMTA2, COQ7, COX7C, EIF4EBP1, PDCD7, DMTF1, PAFAH2, RNF169, KLF9, SLC31A1, RUMY4, ZBED5, THAP3, IFT81, TNK2, TLE6, PREP, NMU, HK1, CSAD, TLK1, NMT2, HSD17B12, DIAPH2, CEP57L1, SRRM1, GNG7, BORCS5, CPNE3, CLSTN1, NPR3, ACAT2, ACTR1A, CTPS2, FBXO11, PRKCZ, MGST1, HAGH, MKRN3, MAP3K11, KCNQ1, AASDH, TMEM45A, NDUFA12, MED29, ADORA2B, TAF1D, DTWD2, SAMD8, NDUFS3, RNF24, NELFE, QKI, NAPB, PFN2, NAA38, KIAA1217, CACUL1, HCFC2, ING4, METTL15, GTF2IRD1, PLEKHA2, FADS1, PTCD2, METTL27, ST14, INTS6, MCTS1, DMAC2L, UBE2E2, PJA2, PCGF3, EXOC6B, ARAP1, ESF1, UBN2, FNBP1
